Paper: PMC3922035
Gene lists read by software from the paper's tables and supplementary files (Rummagene). Names were converted to human gene symbols, whatever the organism studied; row order is not kept.

Column: 1471-2180-14-27-S8.doc-0-Table_S3_Primers_used_for_PCR_amplification
Caption: at 95°C for melting curve analysis. Target gene primers are presented in Additional file **8**  Additional file 8: Table S3Primers used for PCR amplification  Click here for file
Genes (14): SPOCK1, GPI, CTSL, CST3, TXN, AMBP, SERPINC1, MIF, IGFBP4, SERPINE1, LGALS1, LGALS3BP, TIMP2, ADAM9
